Paper: PMC6458278
Gene lists read by software from the paper's tables and supplementary files (Rummagene). Names were converted to human gene symbols, whatever the organism studied; row order is not kept.

Column: fphys-10-00281.nxml--Gene_symbol
Caption: (approximately 10%) are involved in lipid metabolism, three of which at the mitochondria level (**Table 1**)  Genes encoding proteins controlling lipid metabolism that are differentially expressed on erythroid cells obtained from adult sources in cultures stimulated with and without DexHMGCLABCA1HSD17B7OXCT1GPAMPRKACB
Genes (6): PRKACB, HSD17B7, HMGCL, OXCT1, ABCA1, GPAM
